Paper: PMC13630726
Gene lists read by software from the paper's tables and supplementary files (Rummagene). Names were converted to human gene symbols, whatever the organism studied; row order is not kept.

Column: Table1.docx-0-Common_name
Genes (98): ACP1, ADORA3, AGTR1, AKR1B10, ALOX5, ALOX5AP, AMPD2, AR, BACE1, BCHE, CCKBR, CD81, CDC25A, CDC25B, CES1, CES2, CHRM2, CNR1, CYP17A1, CYP19A1, CYP2C19, CYP51A1, CYSLTR1, EDNRA, EDNRB, ESR1, ESR2, FAAH, FABP1, FABP3, FABP4, FABP5, FDFT1, FFAR1, G6PD, GLUL, GPBAR1, GRIK1, GRIK2, HMGCR, HSD11B1, HSD11B2, HSF1, IDO1, IL6, ITGAL, LTB4R, MAPK3, MDM2, MMP1, MMP2, MMP3, NOS2, NPC1L1, NR1H3, NR1H4, NR1I3, NR3C1, NR3C2, PDE4D, PGR, PLA2G1B, POLB, PPARA, PPARD, PPARG, PREP, PRKCH, PTGDR2, PTGER1, PTGER2, PTGER4, PTGES, PTGIR, PTGS1, PTGS2, PTPN1, PTPN11, PTPN2, PTPN6, PTPRF, RORA, RORC, S1PR2, SCD, SERPINA6, SHBG, SIGMAR1, SLC22A6, SLC6A3, SLC6A4, SRD5A2, TERT, THRA, THRB, TOP1, TOP2A, TRPV1
